Source: Rummagene, which extracts columns of genes from supplementary tables. Genes are given as human symbols even where the study used another organism, and not in the table's order.

Genes (10): ATOSA, FERMT2, HIPK1, HIPK2, HLTF, POGZ, QKI, STMN1, TP53BP2, ZNF652
Column: 12276_2020_Article_510.nxml--Gene
Caption: To identify the target gene of miR-22**1**  PPI network of 20 common putative target genes of miR-221-3pCBFBESR1SBK1PRPS1GRB10AXIN2DCAF12ZNF385AFOXP1ETV3

Genes (10): AXIN2, CBFB, DCAF12, ESR1, ETV3, FOXP1, GRB10, PRPS1, SBK1, ZNF385A
Column: 12276_2020_Article_510.nxml--Gene_1
Caption: To identify the target gene of miR-22**1**  PPI network of 20 common putative target genes of miR-221-3pCBFBESR1SBK1PRPS1GRB10AXIN2DCAF12ZNF385AFOXP1ETV3

Paper: PMC8080609
